Paper: PMC8578602
Source: Rummagene, which extracts columns of genes from supplementary tables. Genes are given as human symbols even where the study used another organism, and not in the table's order.

Column: 41467_2021_26657_MOESM6_ESM.xlsx-Source_data_F1_T1_ST1_SF2-6-Unnamed_285
Genes (43): AMPH, BIN1, BIN2, CPNE9, DYSF, EHD1, EHD2, EHD3, EHD4, ESYT1, FCHO2, FNBP1, MYOF, NCF4, PACSIN1, PACSIN2, PIK3C2A, PRKCA, PRKCG, RASA2, SH3GL2, SH3GL3, SNX1, SNX12, SNX14, SNX19, SNX2, SNX25, SNX29, SNX30, SNX33, SNX5, SNX6, SNX9, SYT1, SYT12, SYT13, SYT15, SYT2, SYT5, SYT7, UNC13A, UNC13B
